Paper: PMC5360511
Source: Rummagene, which extracts columns of genes from supplementary tables. Genes are given as human symbols even where the study used another organism, and not in the table's order.

Column: v1.xml-Table_2-Unnamed_0
Genes (5): ABHD2, GYG2, HTR5A, MLLT10, TRADD
